Paper: PMC9581255
Source: Rummagene, which extracts columns of genes from supplementary tables. Genes are given as human symbols even where the study used another organism, and not in the table's order.

Column: Table_2.docx-0-Gene
Caption: Click here for additional data file
Genes (15): ADIPOQ, BDNF, CAT, CXCR4, FN1, GAPDH, HIF1A, HMOX1, IGF1R, LEP, NFKB1, NGF, PPARG, SIRT1, SPP1
